Paper: PMC5105168 (part 1 of 2)
Source: Rummagene, which extracts columns of genes from supplementary tables. Genes are given as human symbols even where the study used another organism, and not in the table's order.

Column: ncomms13347-s2.xlsx-Affected_or_bound_in_293_cells-Unnamed_1
Caption: Supplementary Data 1Genes with significantly changed exon usages or intron-bound AKAP95. This dataset has two tabs. One tab lists genes with exon usage significantly affected over 2 fold by AKAP95 KD as well as genes with AKAP95 binding to their intronic regions in human 293 cells. Genes with exon usage downregulated or upregulated over 2 fold by AKAP95 KD are listed separately in indicated columns. The other tab lists genes with exon usage downregulated or upregulated over 1.5 fold by AKAP95 KD in mouse ES cells. All analyses were based on the DEXseq program
Genes (2153): WDR74 ARV1 TMEM131L RPL31 ELK4 JAK1 AFF4 MLEC AFF3 SMTN AP1G1 STT3B CRAMP1 RBM14 C2CD2L DROSHA HPS1 ANKZF1 NECAP1 AP4B1 PPIG DST DDX17 ZMYM2 GINS1 CHD1L IQGAP2 SLC19A1 ARCN1 MIIP ABL2 NPC1 MIB1 PFDN5 TAF2 KIF1B CNOT4 VPS9D1 TMTC2 GLI4 POU2F1 LUZP1 MTIF3 ZMYM4 ATG4B ACAP2 BRAT1 CCDC14 USP19 NAGK TNPO1 CALU FIBP VAV3 UGGT1 AGBL5 NCOA1 DGCR2 L3HYPDH UBA1 ZNF552 MRPL55 TXNRD1 POGLUT2 CCAR1 PRKD3 LTN1 TSPAN5 BCAT2 NRDC UBC DDX5 ENO1 UPF3A MAST2 SQLE ST7 TMEM25 COPG1 CYBA ASXL2 TJP1 SHCBP1 USP20 EXOSC9 HDAC6 TMEM117 HDAC8 C2CD3 TRAF4 PDGFC SEC11C SSR4 SVIL ZNF529 CENPK AP4E1 ITGA5 MRPS18C SUPT6H DLG5 MBOAT2 DCLRE1A CWF19L1 PCNX1 ATPAF2 USP47 GRIP1 WNK1 TMEM164 CEP290 REST VPS13C FAXDC2 TMEM128 LRRC14 ZNF419 NOL9 OGT CHST3 ITGB3BP ENKD1 THNSL1 FKTN EIF3B STXBP2 SMIM7 IFT27 IL32 SLC22A5 PRMT7 BCDIN3D RB1CC1 TCF25 PAN3 DENND11 EDC3 SNX1 ATG2B DNM1 HEATR5B UTRN CARMIL2 RC3H1 TTLL5 REEP4 SKIC8 SAMD8 HUNK CCDC120 PPP6R3 VPS36 MED25 KTN1 VCAN TOP1MT SH3YL1 POFUT2 FHIP1B ZMIZ2 UTP11 CAPRIN2 ARHGAP5 MRPL22 DOCK9 PFKL CLIP1 RNGTT SPATA6 EXOSC3 TXNDC16 FOXK1 TNK2 P2RX4 MYO9B ZEB1 B4GALT2 RNFT2 CTR9 TRIB1 ACIN1 KDM2A KIRREL1 UBB ZNF101 GOLGA8A HEXB HSPD1 AMMECR1 NUP205 CALD1 PPIP5K2 DOCK5 DUSP3 SLC44A5 NIPA1 MON1A FAT4 PNPT1 LEMD2 GPAA1 CCDC186 BOD1L1 TANC1 CHFR DHX33 DNAH17 CSNK1D RAPGEF1 SNX30 CENPU NPIPB6 MLX STAT1 IDI1 CREB5 NPLOC4 CARM1 HINFP AGO1 SPTBN2 KATNBL1 RELA PTPRG TEAD4 ARHGAP26 ARHGEF11 STRADA LPCAT1 STK36 STRBP MZT2A PPP5C GALT RELCH MARCHF6 ATM PREPL FLNB OSBPL6 KHDRBS1 COG1 PHF14 MAP1B ZNF432 ZNF646 TRIM33 RSRC2 INO80D FBXO11 ZNF292 ARMC8 COPS7A RLIM TUBGCP2 SMC3 GULP1 WDHD1 N4BP2L2 NOMO1 SRP19 ZNF609 AGRN KIAA0586 ATR BMF RBM5 ZNF283 C1GALT1 G3BP2 MCM3 GPATCH4 ZNF611 B3GNT4 KIF3A PRR14L AFF1 MIDEAS CIAPIN1 SIM1 IPO4 MADD KIF21A SEC24C ACTL6A THOC2 WSB1 MEN1 ITSN1 FAM204A PATJ MATN2 VPS50 WIZ OFD1 SSH2 NCAPD2 KIF20B ZMYND11 UTP20 SNF8 SLC16A3 GADD45B CHD2 SLC12A9 CLCN5 IPO11 TTC17 ACAT2 DDX39B SASH1 NPHP1 RPRD2 STARD13 MAPK6 OTUD5 ZNF274 ATP5PO RCN1 HECTD4 PLK4 IRF3 HMBS TENM3 AKAP17A LYSMD4 PTCD3 NKAIN2 NAA15 FGFR2 ICE1 PARP6 FKBP4 PDS5B TENT5A DENND6A ERMARD TNPO2 U2SURP ZSCAN18 DKC1 KIDINS220 MANBAL GANAB MICAL2 ITPR2 FAT3 PAN2 ESYT1 MYORG TOP2B BBX FAM24B SAXO6 NKTR TANC2 MIS18BP1 PIK3R1 MYO6 AAGAB APEH TMEM131 SELENOW MLF2 ERCC5 LRCH3 DPP7 KDM3A HLA-DMB PXYLP1 SLC25A19 EIF2B5 CCDC169 CNNM3 KIF11 NAP1L4 OGFR TLCD3A ARFGEF1 FBXL4 YIPF3 FOCAD FAR1 WDR44 ZNF571 SIGIRR RELT IDH3G ACSL4 PPP1R12C ADCY3 PRKACB DYNC2H1 ZDBF2 CMTM4 YBX3 STARD4 POLR2J3 PEX14 FAR2 RBM25 TOGARAM1 TJP2 OBSL1 DOCK11 SAR1B ZNF350 REPS1 DPF2 DMAP1 FOXO3 MGST3 ARHGAP10 MYO9A BSDC1 LSS MARK3 SLIT2 ATP5IF1 TPM4 RPL5 SLC25A27 PRICKLE2 NID2 BTN3A2 NCDN PPP4C SIN3B BCOR LARP4B PIK3R4 MAPKAPK2 NDUFB5 PSMD8 FGD6 MORC2 ANKHD1 TGOLN2 TSC22D3 MAP3K5 CENPE CNOT1 ARID2 MAPK14 BLCAP LSG1 VPS8 HMGCR DGKE REV1 CDC34 MPHOSPH9 ACOT8 TMOD3 CMYA5 C2CD5 OSBPL3 MED13L SMO GALNT10 VIRMA CHD7 NSFL1C KCTD10 LBHD1 PDE4DIP SECISBP2L FBXO17 FKBP11 ANKRD28 DSE AKR1B1 DDX11 AGPAT3 SNRNP70 TRIM52 CEP350 MEX3C MAT2A COMMD4 G2E3 BCAS3 PIGO RIC1 S100PBP KAT6A MTMR3 MYSM1 PCNX4 TENT4B MAN2A2 OXA1L CPSF4 TRMT5 FAM219B CD44 EP300 STON2 VIM ZMYND8 GSTA4 CORO2A GRK3 TMEM44 SLC25A36 METTL17 TNKS UCKL1 HNRNPH1 NASP KLHL8 ABCD4 UBE2J2 STX3 STAU2 SIPA1L1 ARID4A CHD3 NCAPD3 CYB5D1 DCAF1 AKAP13 PDLIM7 ARHGAP29 LRCH2 SBNO1 NRDE2 WDR6 NUBP2 OGFOD1 ALCAM PSMA1 ITFG2 POLR3E MED12 KDM3B SCAF1 DSC2 UBA5 RPUSD4 BCAT1 NACA LETM2 NRBP1 NDUFAF6 JMJD8 ATOSA RACGAP1 LLGL2 STK32C NAB2 TTC38 SSBP1 FLT4 FBXO10 PNISR ATF7IP TRAPPC8 MID1 CHTOP VDAC3 KIF5C AKAP11 TRIP4 WFIKKN1 MON2 NDUFS7 RPS6KA3 CHD4 TJAP1 RNPC3 COQ8B PLEKHH3 DDX42 XPO4 ZNF207 LONRF2 TSEN2 BIRC6 STARD3NL ZNF518A ZNF275 KIAA0232 SPIDR DISP1 DCAF8 ANKRD11 CENPF SFMBT2 TEX10 DOP1B ANKRD26 MAPK9 GALK2 NAA10 KDM5B MORF4L2 MYO10 HSCB IQGAP1 ANO6 ZBTB38 MYO5C SLC41A2 TRIM14 TRIM25 RABEP2 EPRS1 MICAL1 PDPR DNAJC2 CAST PIGG ZNF644 GNPTAB CENATAC RFWD3 RAD23B SNX13 RNF213 HPS5 LCMT1 JCAD SMARCAD1 MACROH2A1 CD63 SMARCC2 HNRNPA1L2 SASS6 CHD1 FRA10AC1 MSRB3 EIF4G1 FAM91A1 TAOK1 URB1 TDRD7 CPAP ZNF516 TGFBR2 RNF10 PAX6 DPY19L1 PLAA SMC6 ALDOA LTBP3 SLC26A6 ARFIP2 NCOR1 FAM111B STRN LIMCH1 CNTROB TBC1D10A ZNF440 CC2D1B JRKL SMARCA2 SPTBN1 IP6K2 LUC7L2 RAP2C TTF2 PPP2R3B SPAG9 TRMT11 NUP133 SFXN1 NBAS ITPR3 MAU2 JADE2 LETMD1 SBF1 GRHPR WWOX UROD MKI67 DEF8 CPSF6 UHRF2 AGFG2 ARID4B RTTN FOXN2 MTM1 ROCK2 ZFHX3 EVL GOSR1 DBF4B LRRC8B BRD9 SAP30L STX4 BPTF FTSJ1 AKAP9 SLC41A3 TNRC6C CABLES2 DOP1A FDPS ANKIB1 VPS53 THRB COG5 HEATR1 TRIM27 MTMR4 SMPD4 STK35 PDLIM5 CHCHD7 KIF13A ARIH2 RBPJ RESF1 NAE1 TBC1D9B AHCTF1 ZCCHC9 CCDC92 ADCY9 CSNK1G1 SENP6 INPP4A MAPK8IP3 THRAP3 P3H1 EXTL2 PRPF40A AGK UTP18 ALMS1 CUL9 YTHDC2 CCDC43 DMTF1 DSP ZBTB40 STIL AKTIP PLK1 NECTIN1 RAC1 ATRN BDP1 ANKRD10 SACS OTUB1 ATP5MF EEF1D KNTC1 TRAPPC10 ATP5F1E AFDN TMEM132A AAAS DIAPH3 PAG1 HELZ SEC16A RPS13 PHF21A PRRC2B YWHAE RBM23 ZNF382 SCP2 POMT2 VAPB HCFC1 MSL1 HSPH1 HIPK2 RBM47 DENND4B CXXC1 ACAD9 CAPN15 UBE3A EDEM1 UBE2O ELMO2 CAMTA1 LIFR PGS1 MRPS25 PAM BTAF1 CMTR2 CIC CXXC5 GTF3C5 ILF3 FAT1 AVEN GTF3C1 SGMS1 COG4 DRC8 CEP152 WNK3 TOMM5 GPAM CIT SDK2 CCT2 ZNF266 ABR IKZF4 SPEN MTOR EXOC3 TRAPPC12 RIC8A ZNF783 TACC3 PRUNE2 CDK4 OSER1 SLC35B1 NAA40 NT5DC3 SUZ12 TUT4 PRP4K ANAPC5 CDIP1 MARK4 PHKA1 TTC28 LCOR EXOSC2 VMP1 DPH2 PDE4D HMGN1 TMUB2 KRI1 TAB3 MIB2 BAIAP2 NCBP2 PTTG1IP CEP192 MDC1 GTF2H1 TMPO IDE STIP1 BTBD9 CTSA PHTF2 SLC25A22 SAMD12 NBEAL2 SETX PLEC USP9X DMPK FREM2 LRIG3 COPA LTBP4 PRAME LDLRAD3 MTCH1 ANAPC4 BLTP2 UAP1L1 SLC25A25 AMZ2 PDPK1 CTNNAL1 KDM5A PRDX3 TRAPPC4 TP53BP1 DLX1 BANF1 CLIP2 H2AZ1 MOK URB2 KANSL1 ARFGEF3 ZDHHC17 GRB14 ZNF573 CEP250 EXOC7 GLB1L2 ERCC6L2 PON2 ZNF300 TSC22D1 MAGI1 PLOD3 ALG13 COQ9 ADGRE5 MTA3 FNBP4 MGAT5 KPNA2 AEN FLYWCH1 TYSND1 THUMPD2 KHSRP CDCA7 CFAP70 POLM LRP6 BAZ1A EXPH5 THOC1 ZFYVE16 BTN3A3 ZFC3H1 ZFHX4 PSMD13 KCNAB3 URGCP SACM1L EXOSC1 SH3D19 LRSAM1 FYCO1 CDK5RAP2 HOXD11 ELP2 PPP1R12A MINDY2 ZBTB21 GLB1L3 RNF166 MECR LUC7L3 SDHAF2 RBM17 PISD SIN3A TRMU CUX1 BUD23 KMT2A ESRRA ECPAS CEP170 CAMSAP2 NDST1 HYCC1 SQSTM1 ARHGEF1 ZNF606 KLC1 NEIL1 CKAP5 NUP50 DOCK7 RBM28 AP1S2 PUM2 UBAC1 RYR2 KDM7A ANKS3 SMAD5 MYH9 PALB2 RABGAP1L VAMP4 PICK1 ASNS SYMPK ARHGAP32 LAS1L TMEM41B PCGF3 SUMF2 NFIB HIP1 UBR4 MYH14 GPD2 EXOSC5 CNOT3 TCF4 MAP3K10 YLPM1 RAPGEF2 EEA1 BMP1 TMX2 ENPP1 XPO1 LPP ARMCX3 RABL2B TMEM63A DTNBP1 NSMCE2 LZTS2 ZDHHC16 HGS NFKBID BAZ2B P3H3 PLXNA3 DYNC1LI2 MED14 SUOX RBM6 RNH1 ATG12 CEP135 SCAF4 NPIPA1 ZFAND2A GATA2 RCOR1 NEMF LECT2 CILK1 SAMD4B UBE2G2 ZNF217 METTL2B RNF170 WDFY3 CBL CSNK1G2 RXYLT1 POLA2 IMMT TAF1D PNKP MIEF1 FANCL RRBP1 INPP5K SMCHD1 LGALS8 KCTD13 CCNT2 ZC4H2 EIF1 SEH1L CNOT10 RAD50 GPM6B SCAP DNAJB2 SNRNP200 ZNF106 ITPR1 PSTK CBLB DYNC2I2 SCML1 IVD POLE NUP214 ERVK3-1 SLK MAP2K6 TRIP11 HOXB8 VPS13D ANKRD12 MACF1 BRWD3 UBA2 SDR39U1 ELOVL5 GAD1 ZNF148 WEE1 DMKN UBL5 GON4L ICE2 AACS TRRAP FNDC3B GPBP1 PCM1 ARHGEF28 ERMP1 CD109 ARHGAP11A SETD2 FPGT DLG1 CYB5R1 CHPF2 ETV5 MGA POLQ MAP3K2 TCTN1 TMTC3 ABCB9 KMT2D AKAP10 AARSD1 ENOSF1 TSC1 MAGI3 PRDM4 RRP1B ZNF155 ADCY1 TOR1AIP2 GBF1 GGA1 EIF2B4 GNPNAT1 CCZ1 SFSWAP LIMD2 VGLL3 LYPLAL1 CIAO3 PARP9 RPL23 SUN1 STARD3 HUWE1 PANK4 PELP1 KMT2C FAM221A PSME2 ZNF222 PTCH1 BRD2 SF3B3 NLN NARF MFAP3 CEMIP2 CCDC18 POFUT1 SYNGR2 TUBE1 TIAL1 CCDC93 KNL1 YEATS2 MAPK8 ZNF318 CDC42BPA GDI1 RICTOR PTAR1 ZNF850 SCARB1 DCUN1D2 FMNL2 HOOK3 ZNF577 ZNF320 KMT2E UNC45A E2F4 ZCCHC2 MPDZ PTPA GPATCH8 SGSH KMT5C PBRM1 RIF1 PHF20L1 IRGQ IFT172 SYNE1 ZNF708 POP4 GCA PPA1 CLPB NECAP2 COL4A5 S100A1 USP24 UBTF DOCK4 MYL6 ARL5B ENTPD6 TNFRSF12A TPD52L1 TBKBP1 YWHAH NAMPT RRM1 UBR2 ZNF91 TMEM245 ZNF841 CRTC3 SC5D GBE1 TGIF1 MVK SDHA SPTAN1 PPP4R1 PTPN13 ARHGAP17 LRP2 DGAT1 CELF1 S100A10 KIF14 CRIM1 WASHC4 TBC1D5 FAM111A GAS2L3 TIAM1 RUBCN UTP6 MCOLN3 SLC25A16 PLEKHM1 MED8 ZNF652 SIRT2 ZNHIT1 TNKS2 NLE1 HTT TTLL4 PRDM2 CTTN ZNF227 PDCD11 PLCE1 TCP1 ARID5B RASGRP1 MOB1B CERS5 TPRA1 ZFP69 MTERF2 ODF2L BRCA1 CEP95 STRIP1 DTYMK KIN PLEKHJ1 SCRN2 SMYD4 MAML1 ESPL1 GOLGA1 MIDN USF3 LRP1 SNRNP35 LYPD1 SLC3A2 STARD9 SETD5 KLHL23 MPP1 TRPS1 LMBR1L SFT2D1 MDM4 DRG1 RCOR3 ADGRL3 EP400 FAHD2A LIAS SNX25 NOL11 CMC2 MED24 RAB5C CAPN10 PMS1 DDX55 ZSCAN32 ANKRD50 LIN54 PSMA4 VPS13A NRIP1 LMTK2 SRSF11 CCDC142 RALGAPA1 USP54 MTF2 ZNF514 CTU2 LGALS3BP WDR7 WHR1 HOOK1 CAPN1 PTDSS2 ENGASE TTC14 PRKCSH PSMA5 ANKRD17 ERCC2 ZFAND5 TEX15 MYO5B ZNF226 PUM1 ANO10 SORD PFN2 MCM9 FAH INTS10 UTP4 EGLN2 CTBP1 PKN2 DGKZ MAP3K4 INTS3 TBCD PRPF3 CS CHKA NELFA NOP56 ITGAV SOS1 STXBP5 MBD5 ATP7A RPRD1A MAN2C1 KIF26A FLAD1 ANXA2 ANKRD13D NF1 COMMD6 UBR1 MEGF8 TRIM13 GANC TRMT13 NRIP3 RANBP3 MBTD1 TACC1 SMG1 DDX19A SAFB2 SMARCA4 CACNA2D1 TMED3 DIP2A LARS2 SPDL1 DHX36 ANKRD18A NUMA1 NF2 SREK1 MBNL3 PDCD5 ARFGAP2 MICAL3 LAMA5 LSM5 LRRC49 VPS13B DTNB RAPH1 GOLGA4 NR1H2 NADSYN1 ZXDC TSHZ3 DGCR8 QSER1 CCNL1 NCOR2 LGALS9 CHPT1 METAP2 MCOLN2 TUT7 ARRDC3 ARHGEF40 CFAP210 AFG2B NFRKB EIF4G2 ROBO1 USP7 TULP4 UNC119B ITCH MON1B PHLPP2 PKMYT1 GHDC TASOR2 AP2M1 MIOS POGZ TET3 SMARCA1 IBTK TRIP12 LYST RBM34 ZSWIM8 AP3B1 TARS1 SRFBP1 CSNK2A1 UFD1 LGALS3 NCOA2 HACE1 IMPDH1 TLN2 SPACA6 WAC XPO7 GAPVD1 CCDC88A FN1 MTR TINF2 IL6ST ACVR2A IER2 MAP3K3 ARL14EP MTMR1 UACA CLASP2 USP34 ARNT2 IFT140 ALS2 CEPT1 SLAIN1 ZNFX1 ZFYVE26 ARHGEF39 ATAD2 AFMID MARF1 PMF1 HIPK1 ARPC1A MFN2 OSGEP ZNF608 DLD TIMM17A MAEA UBR3 TTC3 TMX3 SAYSD1 MLST8 NOTCH2 ARHGEF4 ZBTB41 SEMA6A GCC2 ZNF512 PLEKHG3 CRELD2 EHHADH ARPC5 SNX27 TRAIP RAB3GAP1 OSBPL8 BRWD1 FASTKD1 CLASRP MUC16 KIF22 TKT CDK12 U2AF1 DCUN1D3 PRPF38B DNAJC7 ITGA6 SH2D3A DENND4A MAP3K1 ZNF555 TEAD1 DNASE1 UBR5 PARP11 ZYG11A FLNA ADGRV1 SHKBP1 REXO2 PSMD4 SALL2 KIAA1671 IGSF3 EIF3E SLC26A2 DIS3L ANKFY1 ZC3HAV1 ILKAP CHD8 PDE10A MRPL42 MCC HS6ST2 RMND1 SLC35D1 PRKDC FRAS1 SKIL PIN1 ARFGAP1 SYT3 ZNF619 NPAS2 AQR ITGB1 PPP3CA NFATC2IP TPGS1 GLOD4 GNPTG JAG1 SMC1A CDK11B MYCBP2 LUC7L INTS11 SETD6 TMEM222 NBPF1 CHD6 NFAT5 DICER1 ASH1L RFC4 POLR2C BEND7 PRPF8 NCR3LG1 AKAP8L CEP295 RWDD2B SUPT7L PALLD ZNF621 GFPT1 ZBTB33 TNC CEP112 IFFO2 RNF220 MARCHF7 ABCB6 HADHA LAMA4 GABBR1 LNPEP GCN1 NAXD AP2B1 CARD19 ZNF638 SRPK2 HDLBP HEMK1 VPS33B DNAJA3 ACAD8 PSMC5 IKBKB TAP1 HIP1R KDM4C SERHL2 ZNF655 ATG9A NDUFB2 AHCY SNAP47 PTPRF IARS1 ASCC3 NPEPPS SH3BP2 TTPAL CUL4A IGF2R HERC1 EPCAM COMMD3 UBFD1 CELSR3 RAF1 RNASET2 KLHL22 PCLO ZNF687 SCMH1 INTS7 FASTK MICU2 CDK5RAP3 NAGPA GRWD1 STAT5B SART3 BLTP1 SNAPC5 HMBOX1 TMEM121B PITRM1 AKT2 KRABD5 DECR2 LAMB1 CENPI GALNT11 SHC1 RXRB TBC1D16 EMC2 ARID1A ZNF766 DNAH14 RGL1 PHIP ZNF276 ELP1 RANBP2 HNRNPU CHD9 ANXA4 ZSCAN20 ARHGAP21 PI4KB NUP54 SCPEP1 YPEL3 NCOA6 MAD1L1 CDIPT SF1 SYNJ1 CDH24 TSPAN17 POLR2G UBAP2 TBC1D12 AKAP12 HELLS RAB11FIP1 UQCR11 PARP14 REPIN1 MAPKBP1 TRIT1 SPNS1 B3GALNT2 NSD3 DIP2B POMT1 SLX4IP RGL2 RSRP1 G3BP1 FBN2 FLCN AGAP3 TPR POLI B4GALT6 CABIN1 TMEM87B UBXN4 MPV17 RAD51C BTF3L4 PPA2 RABGGTB ZC3H11A RPS14 PRMT1 ZNF74 EVI5L CDR2 IQSEC2 METTL22 COG2 LTK HIVEP2 COA1 WDR54 USP13 GSDME PILRB SMYD2 GOLGB1 SRCAP IDH3A NOMO2 ZYG11B RPAIN CPS1 LTBP1 NIN COMT JMJD1C LGR4 EMP3 TPM1 NDUFB1 BCL11A SIRT7 THOC5 MIS12 STIM2 ABHD2 MTG1 THADA GPBP1L1 HEXD WFS1 NIP7 IFT88 KDM6A PHYKPL CIAO2A CHORDC1 CREBBP PUS1 MDGA1 ASIC1 ASPM ZNF793 PABPC4 PAXBP1 SLC35E2B GPC6 TAB1 PPP1R7 ERCC3 DAP3 SKIC3 GBA2 NUP98 USP33 FBXL12 SLC25A14 PPARA ZNF76 ALAD RASAL2 STARD7 ACP1 SLC25A29 ATRX RAPGEF6 N4BP2 XPO6 SYF2 TSACC DUS1L CARMIL1 MTERF4 PIH1D1 ZNF692 MTCL2 TOP3A SSR2 BLOC1S2 ELAVL1 EGFLAM SLC30A7 DMXL1 CLN6 ATP6V0A1 RALGAPB AP3M2 INO80 MITD1 CALM3 TOM1 RSAD1 PIDD1 ARMC5 RC3H2 ADAM15 VWA8 SDK1 PPHLN1 SUCO KLHL21 FBXL17 SMC4 PRRC2C MRPL24 SRSF10 RELL2 TBCE REV3L AUTS2 BSN HGSNAT DGKQ CEBPZOS STAG1 BCL11B NIBAN1 BBS2 PRKACA PDHA1 DHX8 ANAPC1 DIAPH1 DDX51 DCTN5 DSTYK HERC2 BLTP3B RBFOX2 PRPF38A HIVEP1 TMEM41A XIAP RIOK3 PAX9 NADK MGAT4B NT5C2 NSMCE4A GAK DCAF17 PDCD6 SNX22 NOAZFP HEATR5A RAB15 VPS39 PDE7A SLC6A8 ZFP1 NIPBL ATAD3B ERBIN PAPOLA GALNS PSD3 TLX1 CCDC57 WDR11 TCF20 TRPM7 NSD1 KIAA1958 GCLC VPS37C TAOK2 TOR3A MLH3 UBE2I POLR1A RBM26 KANSL3 ANKLE2 MYBBP1A PSMA3 LRBA NID1 VPS35 FAF1 EPDR1 NDST2 SHTN1 NPHP3 CENPM TGFBR3 MZF1 SLTM PPWD1 ZNF317 INTS2 NR2C1 MRPL46 ASIC3 ICMT STEAP2 HOXD10 RYK SLC35D2 PKD1 MLKL LAMA1 SLFN11 CAPN7 RPS20 SLC2A13 PYCR2 GDPD3 ZKSCAN2 L3MBTL2 RBM20 TLN1 SEC31A POLN DNPEP ZFYVE21 RABGAP1 LDHA OGA CDK10 SDF4 CD46 CYP4V2 EML2 APPL2 STC2 FEM1B KRIT1 ZNF461 EIF2AK2 CCDC66 OXNAD1 DENND4C MOV10 CRMP1 ZBED5 PSME4 GOLGA2 CDC14B ZZEF1 TANGO2 HECTD1 HELZ2 FER PIGB APC WDR91 FRYL MSTO1 RPLP0 EIF5 RPL6 GLI3 RWDD1 HERPUD1 RPS8 LTO1 NELFCD ARHGEF12 IQCB1 HOXA10 DNAJC19 WDR45 PSEN2 KDM1A CPM ISCA1 CCNC CHMP2A ZNF83 HAGHL ZNF814 ZNF75A PHKB POLR3A NSD2 VEGFA LAMA3 RFC1 ATP11A CDCA3 LDHB CPSF7 ATP6V0B OSBPL7 CENPO BIN3 INSR MFN1 BRIP1 ZNF462 RPL17 RERE NEO1 CYB561A3 ZFTRAF1 IST1 DLGAP4 TWF1 MOCS2 TMEM237 TBC1D10B KDM5C TMTC1 ZNF37A EPX KPNB1 RTN4 IPO8 PCSK7 MAN2A1 EDRF1 TET1 ATP11C PCNX3 BSCL2 ZNF765 EFR3A TUBGCP6 TMEM106C FZD4 USP48 NPRL2 PCNT ZNF213 PTPN14 NISCH OAZ2 FAM193B MEIS3 THUMPD1 STK10 MT2A PROX1 MED13 BET1L IL17RB CUEDC1 EIF4G3 SBF2 CAMK2G ZNF286A DCTN2 MOSPD2 SIK3 UCHL1 HDAC1 KLF4 CADPS2 RNF149 ATXN7L2 EIF4A2 COL14A1 SRA1 SECISBP2 SPATA13 SMN2 NSMAF SRRM2 SON IFT80 RBAK ZNF691 BRPF1 NEK1 TCERG1 DTX3 TSLIG1 EDEM3 ACAP3 ZNF302 TTBK2 ATF3 ZNF28 NBEA GLS HIBCH DMXL2 CYP27B1 WDR73 DNAJC13 POLG UBAP1L ATP13A3 ZNF362 POLR2H DDX56 NUMB BAZ1B CLTC RAB34 SEPTIN6 MMS22L HBS1L CXCL16 MIGA2 TRIO GORAB ARAP1 RAB3GAP2 HSPB1 MFGE8 PCID2 SLC35D4 NAP1L1 DYNC1H1 CACHD1 PPP1R12B RFX7 MORN1 ATP8A1 ACADVL ANO5 ADI1 ENO2 TSC2 MFSD1 MEF2A PPIH PLXNB2 MDN1 SYNE2 ZNF445 SHPRH PPM1L CKLF ZEB2 TICRR KPNA1 BRCA2 ZSWIM7 ERGIC3

Column: ncomms13347-s2.xlsx-Affected_or_bound_in_293_cells-Unnamed_3
Genes (656): NOMO3 FANCI ATP8A1 BPTF SARS2 PLCB1 MBD5 TFDP1 TLE5 CEP170 THOC2 ARTN NPR2 UACA CSNK2B USP24 PEAK1 ZFYVE9 GTF2H2 NEK1 KPNA6 EML1 ARFGEF3 BRMS1 ZZEF1 DDX17 CCDC24 PCNX1 MED13L RANBP2 DYNC2H1 ABCC6 PTCH1 TBCK TSSK6 PRICKLE2 SENP1 RUNX1T1 UBA52 ADGRL3 DCP2 KHDRBS1 ZNF260 CEP192 PLXNA2 BEND7 SLC25A29 RELB GLS ALMS1 ABHD16A ATP6V1A ZNF417 SLC37A3 ADAMTS7 DCLK1 PIK3R1 CDHR1 SNX6 TBC1D19 RALGAPA1 CREB5 FYCO1 ATG101 AFF4 MTM1 PLCXD2 UGT8 ERN1 CEMIP2 ARID1A TRRAP HEATR1 PCF11 DDA1 DDX39B PHF3 IREB2 NEDD4 MYO5B SUZ12 GNB2 TBX19 WWOX MICAL1 SARM1 MTCL2 WDR48 ZNF461 DST PSD3 CELSR1 PTPN14 RASGEF1A MPDZ HSPB1 CELSR3 PLEKHD1 KPNA5 APAF1 BDP1 TIE1 OPHN1 PEG10 FRMD4B DOCK5 PLEC SESN3 IFT172 TASOR TCAF1 DNHD1 SEPTIN9 FAM86B1 NUP214 PPFIBP1 DNM2 SUN1 MIB1 STOX2 MYLK CEP350 GUCD1 IQGAP1 FAM91A1 CHID1 INPPL1 TSC1 TENM3 PGK1 SDK2 DIS3L2 NXF1 AFDN FANCD2 SYNE1 LEO1 TAGLN NSD3 NIPBL SLC35F5 MACF1 ZNF124 RFPL4AL1 LRP1B STARD9 DNAH14 DSP PTPN13 CLTCL1 ASH1L PIK3C2A PIKFYVE CXXC4 STAU2 ECPAS ZNF292 CDC42BPA PSME4 MRPL3 MEGF8 STX8 WDR6 ZYG11B PLXNB1 ANKRD52 LRRK2 BLTP1 RBM23 ABCA2 RLF ZNF518A ANKRD26 RC3H1 ERVK3-1 FGD4 ERI2 FAT4 MED12L ACAD9 SLC7A2 C11orf16 KIF14 IQCH CHD8 SNX17 MAP6 STAG2 SORL1 NEIL1 SECISBP2L NRCAM UHMK1 CFAP69 HMBOX1 MTSS1 PCM1 THADA PPHLN1 CUX1 AP4E1 PRICKLE1 ZBTB38 RIF1 NAIP CNNM2 PLEKHH1 EEF2K KMT2A MAPKBP1 SLC25A6 NR3C1 RNF213 DIXDC1 LIFR MSH5 TK1 HIP1 TYMP PHF14 POFUT3 RTKN2 NR2C2 MKI67 PLEKHA8 LRRC7 ZNF143 KMT2C FAM185A TRAF3IP2 RALGAPA2 SETX USP49 SLC25A25 DPY19L3 TEX264 ARHGEF12 ZNF793 PCDH9 NT5DC3 LDLR GALNTL6 PDLIM5 VPS13A JMY COL27A1 FRAS1 CAMTA2 TACC1 MCF2L CPS1 RPS14 KLF3 DDX19A C1S ZNF141 MAPK7 PSMA2 ACYP2 HIPK1 LYST CHD9 DPY19L4 PITPNA FBXL5 ROBO2 RC3H2 ACADVL CENPE WNK1 GEN1 MDM4 MAP3K20 ADGRV1 ADAMTS9 DMXL1 TULP4 NDUFV2 EGLN2 ANKFY1 ADGRL2 EPG5 HOOK1 BIRC6 KATNBL1 PBRM1 EMSY CENATAC DIAPH1 EZH1 GNAS HMOX2 ARID4B MECP2 NOTCH2 MAPK11 CRELD2 TMEM260 SZT2 CHD2 NCOA3 BTNL9 PCDH18 MORC2 CD82 ANLN SLC30A6 CNOT1 CACNA2D1 PPP1R13B SLC44A1 TUBGCP6 KCP MMS22L AHNAK ATR BBS7 SAFB2 SCAF11 SLC4A7 GABPA COG3 HERC2 DNAH1 HECTD1 PRR14L BBX BTF3 OBSCN FRYL RPL32 CALML4 ZNF808 NUP205 CEP290 IFT80 GDAP2 CTDSPL MICAL2 FBN1 RICTOR C18orf54 COMMD3 ZNF544 ZSCAN12 CEP135 PTPRD HERC1 TTLL3 NPIPA9 MBTD1 AKAP9 TAF1 EFR3A DESI2 PRKDC CASP8AP2 DOCK9 RBAK DICER1 PRRC2C ARFGEF1 MINDY2 PSMB5 HNRNPUL1 ITPR3 TEAD1 NBPF1 NPNT NCOA2 DOCK4 MC1R SIRT7 JCAD TDRD7 NAA16 MYOM2 RANBP17 CELF1 DPP8 SAP30BP ZNF782 VPS13C DYNC1H1 FBN2 USF3 NME4 NUBPL SON CDKL1 NFAT5 PRPF3 MTOR CCDC18 CLASP1 MYCBP2 FLT1 ACSL4 FARP2 MYSM1 KNTC1 ZNF28 RHBDD1 OXR1 UQCR11 MZF1 SFT2D1 RHBDF2 ATP13A3 MFAP3 TCAIM ARSG CHD7 AKT3 TUG1 ANKRD17 CYP39A1 PUM1 N4BP2 DDI2 ANO6 INTS2 UTRN LTN1 NKTR PGAP1 CCDC88A ERI3 KIF16B ANO8 ZKSCAN8 PDPR TMPO UBR4 DTNA ZNF778 ITSN2 ZFX SETD5 NAV2 TRPC3 SLFN13 MAGED4 ZNG1E MAN1A2 FBXW7 NUDT9 OSBPL8 TRIM10 CPLANE1 TNXB UBR5 CPD PCGF5 IQGAP3 TASOR2 IL6ST SLC12A6 ASCC3 MARCHF6 ZNF275 NEMP1 KDM6B USP34 ANK3 RUNDC3A DMTF1 USP45 DOP1A SETDB1 FAM13A EXOC2 IRAK4 SBF2 MYB AOPEP TEX15 CCNT1 RREB1 CRBN GLG1 FOXN2 CEP44 ABCA5 CEP70 ICE2 ZNF701 ENGASE SOX5 ERC1 LRRC58 ST8SIA1 ZNF345 LYPD1 BRWD3 SLC38A2 USP54 ITPR2 TUT7 BTN2A2 TMC6 HUWE1 DENND5B SRRM2 SYNE2 CLIP3 HERC3 MDM2 IGF2R ATRN XPNPEP3 MDN1 BRCA2 STON2 FNIP2 TPR LAMA1 GOLGB1 BLTP3B NDRG1 EDEM3 CHD1 MED13 PHIP IRGQ HECTD4 TGFBR3 LGALS8 SMG1 KIF1B CCNT2 MET RAPGEF6 HPS5 FKTN CLIP1 ZNF717 ROCK1 ATP11A ZKSCAN1 COMMD6 ZBTB41 DOCK11 HOXD8 MTHFSD CDK6 LMNB1 DBR1 ZFYVE26 KIDINS220 DMXL2 SNED1 ZNF652 TRPM7 PNKD CEP120 MLLT10 VPS13D STAG1 TARBP2 TIAM2 SLMAP BOD1L1 CNTNAP1 ZNF521 VPS13B BLTP2 UBR1 MGA APC OAZ3 UBN2 RNF157 GUCY2C PPP1R12A DENND2C SACS SVIL ZNF451 MTR KMT2D DNAJC13 TSPAN31 SETD9 RENBP FAM111A LCOR SLC11A2 TRIO UTP20 PRR4 GPATCH8 PRDM2 BTAF1 CLIC4 DENND4A GOLGA4 STK4 GAS2L3 SRCAP PTBP3 ASRGL1 EML5 UNC13B RYR2 RASGRP3 NF1 LRRIQ1 LAMA3 ZMYM3 QKI LRBA LNPEP SLC7A6 YTHDF3 BEST1 NUP107 EEA1 ZC3HAV1 AMOTL1 TNIK NPIPB6 NIBAN1 ENKD1 VPS9D1 CXADR PLEKHH2 TSPOAP1 SLC2A11 HAPLN2 ZNF106 KAT6A ANO10 ZNF197 MYO9A GON4L ZNF714 RNF207 DNAH6 USP9X AKAP13 BRWD1 GVQW3 ATM CORO6 SCN9A ZNF638 TMTC2 PHF24 ARSA CENPF RORA ALPK1 MAGI3 USP8 SPTBN1
